Paper: PMC7999465
Gene lists read by software from the paper's tables and supplementary files (Rummagene). Names were converted to human gene symbols, whatever the organism studied; row order is not kept.

Column: cells-10-00638.nxml--Phenotype
Genes (6): ENO4, FGF10, GDF2, IL6, KCNK9, TRIB3
